Paper: PMC6969011
Source: Rummagene, which extracts columns of genes from supplementary tables. Genes are given as human symbols even where the study used another organism, and not in the table's order.

Column: 13353_2019_533_MOESM2_ESM.xlsx-Table_S1-Unnamed_3
Caption: diverse cultivars that are cultivated in winter wheat regions of Southwest China (Supplementary Table **S1**)  (XLSX 35 kb)
Genes (6): SP1 SP2 SP3 SP4 SP5 SP6
